Source: Rummagene, which extracts columns of genes from supplementary tables. Genes are given as human symbols even where the study used another organism, and not in the table's order.

Genes (10): F5, F3, F10, F11, F8, F7, F12, ATP5PF, F2, F9
Column: jkad278.nxml-Table_1-Family

Paper: PMC10849334
